Paper: PMC10920339
Gene lists read by software from the paper's tables and supplementary files (Rummagene). Names were converted to human gene symbols, whatever the organism studied; row order is not kept.

Column: Table_3.csv--Table_S3_MR_analysis_of_gene_set
Genes (412): AAK1 ABCF1 ABHD2 ACIN1 ADAR ADSS2 AFF4 AHNAK AKAP13 AKAP8L AKAP9 ANKHD1 ANKRD11 ANKRD12 ANKRD36 ANKRD36C ANP32E AP1G1 AP3B1 API5 APOL6 ARAP2 ARFGEF1 ARID4B ARIH1 ARL4C ARL6IP1 ASH1L ATAD2B ATG2A ATP1B3 B4GALT1 BBX BDP1 BIRC2 BIRC6 BOD1L1 BPTF BRD1 BRD10 BRD2 BRD4 BUB3 C6orf89 CALR CANX CAPZA1 CASC3 CASP8 CAST CBLB CCDC186 CCDC88C CCNH CCNL1 CD3G CD44 CDC42SE2 CDC73 CDK11A CDK11B CDK12 CDK13 CDK17 CENPC CEP350 CERT1 CHD1 CHD2 CHD3 CHD4 CHD6 CHD8 CITED2 CLIP1 CLK1 CNOT4 COPA COPG1 CREBBP CSNK1D CSNK1G2 CST7 CTCF CTPS1 CYBA CYLD DDOST DDX3X DDX46 DDX6 DHX15 DHX16 DHX36 DHX8 DNAJC3 DPP8 DYNC1H1 E2F4 EEF1D EFCAB14 EIF1AX EIF3A EIF5B EMB EP300 EP400 EPS15 FAM13B FAR1 FBXW7 FGFBP2 FKBP11 FNBP1 FNBP4 FRYL FUBP1 FUS FYN GATAD2B GLG1 GNG2 GOLGA4 GOLGA8B GOLGB1 GON4L GPATCH8 GPRIN3 GTF3C1 GUK1 GZMH H2AC20 H2AZ2 HEBP2 HERC1 HIPK1 HLA-F HNRNPR HNRNPU HNRNPUL1 HSP90AA1 HSPD1 HUWE1 ICE1 IDS IER2 IER5 IFNGR1 IL10RA IL27RA INO80 INTS6 IPO7 IRF1 ITGA4 ITK ITSN2 IWS1 JADE2 JMY JUN JUND KANSL1 KAT6B KDM2A KDM3A KDM5A KIF13B KIF20B KLF13 KLF3 KLF6 KLRG1 KMT2A KMT2E KPNA4 KTN1 LGALS1 LITAF LLGL2 LMAN1 LRRFIP1 LSM14A MALT1 MAP2K4 MAP4 MCL1 MECP2 MED1 MED13 MIDN MIER1 MNAT1 MON2 MT2A MTDH MYLIP MYO1G MYO9B MZT2A NFATC2 NFATC2IP NFE2L2 NIPBL NKG7 NKTR NLRC5 NLRP1 NR3C1 NR4A2 NSD1 NUFIP2 NUP153 OGA OPTN OSBPL8 OSBPL9 OXSR1 PAFAH1B1 PAK2 PARP8 PAXX PCM1 PCNT PDCD7 PDE7A PDZD8 PHF12 PHF20 PIAS1 PICALM PIK3R1 PLEKHA3 PLEKHM1 POLR2A POM121C PPP1CB PPP2R5C PPP4R3A PRDM1 PRDM2 PRKAR2A PRKX PRP4K PRPF6 PRPF8 PRRC2B PRRC2C PRSS23 PSMA7 PSMB4 PSMD1 PSME4 PTBP3 PTPN1 PTPN11 PTPN7 PTPRC PTPRE RAB22A RAB8B RASA2 RASGRP1 RB1CC1 RBM25 RECQL REEP5 REL RELL1 RESF1 RFC1 RFTN1 RICTOR RLF RNF115 RNF125 RNF168 RNF19A RNF216 RNF220 ROCK1 RPL21 RPL27A RPL3 RPL35 RPS18 RPS19 RPTOR RSF1 RSRP1 RTF1 RUNX3 S100A10 S100A4 SCAF11 SEC23B SEC24C SEC63 SECISBP2L SELENOI SENP6 SETD2 SFPQ SFT2D2 SH2D1A SH3GLB1 SKIL SLC38A1 SLC38A2 SLFN12L SMARCA2 SMARCA5 SMARCC1 SMARCD1 SMC5 SMCHD1 SMG1 SMG6 SNRK SNRNP200 SPATA13 SPEN SPPL2A SPTAN1 SPTY2D1 SRPRA SRRM2 SRSF11 SRSF2 SRSF7 ST3GAL1 STAT3 STIM2 STK4 SUCO SUGP2 SUPT16H SUPT5H SUPT6H SYAP1 SYNCRIP SYNE2 SYTL2 SYTL3 TAF3 TASOR2 TAX1BP1 TCERG1 TCF25 TENT4B TENT5C TERF1 TGFBR3 TGS1 THRAP3 TIPARP TM9SF3 TMEM87A TMF1 TMX4 TNFAIP3 TNFRSF1B TNIP1 TNKS2 TNRC6B TNRC6C TOX4 TRPC4AP TRPM7 TSEN54 TUBA1A UBE2Q2 UBE3A UBL3 UBR1 UBR2 UBR4 UBR5 UBXN4 UHMK1 USF3 USP11 USP34 USP8 VPS13A VPS13C VPS26A WAC WAPL WASHC5 WNK1 WSB1 XPC XRN1 YLPM1 ZBTB11 ZBTB38 ZBTB43 ZBTB7A ZC3H13 ZC3H18 ZC3HAV1 ZEB2 ZFC3H1 ZNF148 ZNF276 ZNF292 ZNF335 ZNF644 ZNF800 ZNF91 ZZEF1
